Paper: PMC6108085
Gene lists read by software from the paper's tables and supplementary files (Rummagene). Names were converted to human gene symbols, whatever the organism studied; row order is not kept.

Column: v1.xml-Table_2-Gene
Genes (8): MLH1 ATM PALB2 FGFR3 BRIP1 CHEK2 BRCA2 HOXB13
